Source: Rummagene, which extracts columns of genes from supplementary tables. Genes are given as human symbols even where the study used another organism, and not in the table's order.

Genes (6): F7 F5 F8 F3 ATP5PF F2
Column: fimmu-15-1376416.nxml-Table_1-Family_No

Genes (2254): XPO6 ESRRA CRK TCF7L1 NECTIN1 ROR1 LIMK1 SLC8A1 TRAF7 MSLN ITSN1 EPHB4 E2F5 FN1 CDKN3 PIEZO1 OXTR DEDD LDHB ETS2 KRT5 TACSTD2 FGF9 ID2 MAP2K3 IL4 ZWINT PTGES2 EHD2 TLR3 CASP9 ATG4C CBLL1 ZNF350 HOXA9 TGIF2 TJP2 PDGFRB NET1 EIF2S1 MTOR PEG10 NAIP PEBP1 BAK1 FOSL1 KITLG ELN MCAM RAP1A GADD45A ATG5 ADA EPHB2 SIGLEC8 ING5 STK40 NTRK3 ARL6IP5 JUNB ACTG1 H3C4 SACK1F SLC2A3 EPAS1 RCBTB1 DOCK4 GATA2 MMP14 HMGB1 RAB11FIP1 RCC2 PDLIM5 SCAI CYP2B6 CDK6 RAB22A MFF RSU1 IGFBP2 RBFOX2 BRAF TDG SOD1 RAB6B TNK2 ANGPT2 MLEC HIVEP2 E2F2 TMED7 RBL1 RBPJ RAPGEF2 BAP1 RBX1 IKZF1 CDC7 CBL RFX6 ITGA11 IL32 ATP2A2 NDST1 PBX2 THSD7A FAM91A1 PRKACB CBX7 CDK9 TWF2 GRB2 SLC16A1 DAB2IP RIN2 SP1 NASP MAGEA2 HIPK1 ZBTB7A CSNK2A1 SECISBP2 ERBB4 UGT2B17 BSG TNFRSF11A PPM1K WNT9B TAF9B MALT1 CNN3 SPRED1 SLC11A2 PTMA EPOR HPGD TFPI TCL1A NPAT VAV3 FZD5 CD276 RAB1A WDR77 MAT1A LIFR TEX261 RAD51 RBAK HOXA1 MASTL APOA5 AXIN2 NOB1 RMND5A C3orf18 CROT MAPRE1 ZFYVE9 MCM2 NOTCH3 TBPL1 MYD88 MAP3K5 HDGF FSTL1 ANO1 CAMKK2 NAA10 LRP6 ELF4 ZNF248 HIPK3 CENPF MTFP1 FZD6 NTN4 PCTP KBTBD2 JPT1 COL5A2 NTF3 PMEPA1 APAF1 SNAI3 DCUN1D2 ENTPD4 MDM2 ATG4B HOXA5 HBEGF KLF11 BRPF3 HMGXB4 SREBF1 MEN1 BMAL1 BTRC NEDD9 ROBO2 HOXB3 PRRX1 SOX7 TF PPARG SMAD5 NCOR2 PTCH1 SAV1 PLOD2 PPP1R10 PCNA ABCE1 TLN2 SOS1 WBP1L ABCG2 PALD1 TNC WEE1 SEPTIN7 ISCU NKIRAS2 FASN LOXL2 CDK7 NR2C2 UBA2 DDR1 FSCN1 BBC3 SIRT1 TRIM11 PIK3CA ANXA11 GPR137B CACNB3 SNX30 TBCCD1 COPS5 NOS3 E2F3 TIMP1 BACH1 TGFBI IL25 ACTB TTK FOXJ3 CEP83 TMEM64 NGFR RFX7 ARC UQCRFS1 EWSR1 PPM1D TNFAIP3 LSP1 SLC1A1 DCX SLC7A6 SPP1 RPL11 DYRK1B TJP1 DAB2 TGFA KIF5B TUBB4B MAPK7 TBXA2R NCAM1 IMPA1 SPRED2 SGPL1 VDAC1 NFYB ACVR2A BRD4 SMC1A BCL9 RFFL ADGRE5 NEU1 NAMPT LRRFIP1 FEN1 CBX3 ITPR1 MIEN1 CARD11 TSPAN6 PTPN11 MYOCD BNIP2 KCNQ5 KDM5B SSRP1 VKORC1 PTPN22 LRIF1 SFRP1 FUT8 IKBKB TMC7 NPAS3 ATF3 GALNT7 CDH2 TAB1 CCNT2 CDK16 BAG4 SUFU BDNF BTBD3 ZNF28 IGF2BP3 DLL4 HNRNPK PLD1 RERE EYA4 IFI27 PTPN14 EIF4A1 PRKAA1 BAX LPIN1 CCNE1 ZNF148 LDLR PFN1 PSME3 CDKN1A YY1 PRKCD TERT NR3C1 RASSF8 ZNF395 MUC4 THRB NR5A2 G6PC1 PCGF5 DRAM1 SERPINB9 CCR6 EZH2 FKBP5 TIAM1 SCRIB TET3 HIPK2 PROX1 TRIM33 G6PC3 APP NEO1 BMP7 HDAC9 MYB RNF183 RET IL18 GDAP1 HK2 FGFR2 NRP1 ATG12 HMBOX1 MYC ADCY6 LRP5 GPX2 NPEPL1 KLF4 GALNT4 ESR1 CORO1A ARFIP1 VIM CCL20 SYT1 PRKCZ TXN2 SOX17 REPIN1 ALOX5 CHEK2 IDH2 CPNE3 CCN1 TOB2 RGS16 RCOR3 SIAH1 PDGFRA EGR2 AR MAP2K6 CPM RASA1 EMSY ASCL1 DENND10 ETV5 ADCY9 FAF1 MYRF PGRMC1 NLN ARF1 PROM1 MAGEA12 GYS1 PIK3C2B TRAF5 MAPK8 CREB1 SERPINF2 CAV2 IL2 BACE1 OLFM4 NR1H3 OIP5 LDHA MET MAGI2 BLCAP MTHFR VAMP2 APLN RHOBTB1 TFAM G3BP2 TCF12 MNX1 SNIP1 TLR2 MYO5A LLGL1 INPP5F KEAP1 VAC14 GRN JADE1 RGS5 SLC35F2 HOXB4 HNRNPD PTBP3 SRSF11 CHL1 PRPF38A DLL1 HUWE1 IL12B COPS8 BANP CDC25A IMPDH1 JPH2 ARID4B PCDH8 DKK2 ID4 SLC6A4 PAK5 NOS1 HIF1AN EYA3 CDC34 DKK3 TAC1 PTP4A1 KIF26B RAB18 TICAM2 ABHD17C MYBL1 HIF1A TAGLN2 ANK3 TLE4 ZNF611 MIF NFKBIB DDX3X PHF14 KDM6B HSPD1 SP3 INHBB UBR5 DIO1 PER1 ALDOA WNT2B MAPK4 CAMK1D PIK3R2 BCLAF1 KIT CTCF CXCL10 PTX3 LRP2 PTMS GRSF1 PXN AFTPH MEF2A EPN2 XRCC5 CDH1 MIXL1 ADAM10 IL1B PGR VAV2 NKD1 PHC2 SOCS2 SMN1 OSBPL8 TBC1D8B ABL2 MAP3K1 ETV1 CYP24A1 C1QTNF9 KDM4A DUSP2 CTNNB1 EXOSC2 CD151 FLT1 TP53BP1 ERBB2 LEPR UVRAG TRAF3IP2 SLC16A2 FIS1 HSPA5 FYRD1 JAK3 ECT2 TRAF4 ARF4 TRIM32 CCNA2 FANCG ERG S100B DNMT1 FOXO3 RAB11FIP2 SMARCB1 CIT ITGB4 PIK3C2A SOCS1 MTTP CCND2 TRIB2 SCD PLAU BCL11A TP53INP1 WNT10B FOXG1 ARL15 CNOT6 LRRC8A SIRPA KLC2 NID1 PATZ1 NIPSNAP1 RNASEL DPYD CCN2 BCL2 IL11 IMPDH2 SRF TMSB4X NEUROG1 TSC22D3 FADD AVEN GP1BA LIN28A MYLIP MAT2B CD40LG ROCK1 CA2 EGLN3 ZEB1 PIK3R1 GLI1 DOHH HNF4G SPTBN1 SAPCD2 MMP11 TET2 LIPA ATG14 USP9X FXN KL MTMR6 SMAD1 ZMPSTE24 SAP30L CLTC EGLN1 MAPK1 PTGER4 LYPLA2 GSS TET1 BAMBI MTA1 FTL YWHAZ IFITM1 FGF11 RAB5B CSF1R CDS2 GPC1 RUNX2 DMAC2L ALDH5A1 FOXJ2 UHRF2 PTPRD HAX1 ANKH SERBP1 UBE3C DNPEP MEF2C DNAJB11 FAS KRAS ANK2 SOCS4 CCL7 ALCAM ST3GAL6 CYP2C9 FES DNAJC3 ARHGAP5 OSCP1 AP1G1 ATP8A1 FABP4 MST1 SLC5A5 GIT1 NFIA DNMT3A PPP3CA CCL5 ANXA2 MTFR1 EIF4EBP1 SLC15A1 GSTP1 AQP4 GLUL XIAP YBX1 TFDP2 SMARCA4 IL12A FHIT PRKCB BCL2L11 PHLPP1 CEMIP2 PTPRN2 SAMHD1 TGFBR2 MMP1 BTG1 HOXC8 FGG TRAF6 CACNA1C TTF1 NSUN5 RGS17 IRS1 STUB1 BRCA1 COL1A1 ATG4D RHEB IFNG ITIH5 NKRF NMI CYP2C8 MYLK XRCC3 NR0B2 THBS2 SUV39H1 RAB3B RPS6KA5 DOCK7 IKZF4 TNF UBE2N PHF10 MTPN KLF3 TRIM2 MBD2 CCL4 MATR3 BCL6 YAP1 SENP1 PHLDB2 SERPINB5 CCL1 VSNL1 LIN7A KRCC1 PEA15 PTPN9 RNF11 HBP1 USF2 LAMP2 HIVEP1 PSAP VPS35L POLE3 MAPK13 PLK2 TUT4 ACTC1 CTSC BCL10 FOXO1 USP25 UCP2 ERBB3 COL1A2 JUND RBMXL1 ROCK2 FOXN3 BIK TP53BP2 PRDM1 SMAD7 SRC SRGAP2 VGLL4 SREBF2 HNF4A H2AC7 TLE1 GEMIN4 QKI ARHGEF25 FBLN5 ARHGAP12 ARRB2 TACC3 MLH1 ZNF215 ARPC5L MYH2 CISH MGMT DERL1 STARD13 ACSL3 EDN1 PINK1 IFNAR1 PDPN WNT4 MARCKSL1 DAPK3 STX16 HDAC2 PPP1R13B ZFAND4 FUT4 PXDN PMAIP1 IKBKE HECTD2 MEOX2 CHD4 DPYSL2 MCM8 ADRB1 RND1 LGALS3 ENPEP MAP7 PTP4A2 HMGB3 GCSAM SIKE1 OTX2 DSTYK AKT3 COL5A1 ATG2B EGFR NFYC MAGEA3 PRKAA2 ZNRF2 CDC42 PPP1CA PPP2R5A G6PD SOX5 HDAC6 F11R NUMB TGFB1 SGPP2 PICALM ROBO1 KCNJ2 LNX2 RDH10 CYBB TNFSF10 NEUROD1 CD40 LFNG KCNE1 LRG1 MRPS27 SLPI PTPN2 CXCR4 PLS1 GCFC2 RAB38 ABCA1 BCL3 SH3BGRL SLC45A3 BGLAP RUNX1 SNAP25 REV3L BRCA2 TGFB2 IRAK2 TRA2B AURKB EFNA3 RGMA IDH1 TACC1 VCAM1 MAP2K4 PTPA SSX2IP NCAPG PRTG DMTF1 DTL E2F1 BMI1 PARP1 SLC2A1 ILK WNT7A RPIA FMR1 SLC26A3 ASPH ULBP2 MSH6 IRF1 SNX6 EI24 TOX NDRG2 IKZF2 S100A1 CSNK2A2 KLF2 CDC27 MFN2 CDKN2A IGFBP1 FASLG PTBP2 TNFAIP1 JAG1 PRKAR1A RGS2 PRDM16 FOXF2 DTD1 MYH9 SPRY1 LGALS1 TBK1 MYH10 WNT10A MBD1 NPR1 MAP3K12 FGF2 PAK1 MEF2D CREBBP BCL2L1 DKK1 RAD21 GATA3 BMF CASR SOX6 CYP2U1 ADORA2B FOXD1 CD28 BACH2 FLI1 RPS6KA3 MTA2 FAM3A RREB1 PFKL RSRC1 CAMK2D MN1 SPTAN1 MAP3K2 FKBP1B ISL1 EID1 HMGB2 ESR2 IGF1R NKX3-1 KLB LARP1 TBC1D1 TRIM27 DNMT3B SELE RAP1B MAPK14 HDAC7 KLF9 ROS1 HDAC4 SRSF1 PAX6 MSH2 EIF5A2 MT-CO1 UBAP2 TRIM29 PIM1 ZNF83 MMD CASP8AP2 FRS2 GPD1 DIRAS3 GDNF KCNN4 PIK3CD TPD52L2 ADAR FOXP2 OSTM1 TCEAL9 GALNT16 PRKRA NDRG1 CPEB3 CHORDC1 AHR MAPK9 ARPP19 SLC6A6 SP4 BCL2L2 AGTR1 RARG NOTCH4 SH3GL2 PIK3CG PRDX6 STAT5B WIF1 HSPA4 PGD ASAP1 NFIL3 ALOX12 FOXA1 SLC7A1 PKNOX1 TRPS1 CCNL1 PTPRJ IGF1 RTN4 NR1I2 MXI1 ITGB3 ADCY1 MICA CPEB1 IFNB1 ITGA3 DAPK1 FRAT2 VPS18 VEGFA ANP32A ACLY MUC1 LDLRAP1 NFATC3 TFRC SRCIN1 CYP2C19 CSNK1A1 METTL13 CCNG2 TFCP2 PRKCE VEZT MTMR3 CDK1 FBXO31 TUSC3 ANAPC1 HOXC13 TRIM14 CGN TCF3 CCNA1 FURIN MORC3 GNA13 CDK4 PRMT5 BMP1 IFIT1 NARS1 CCKBR CCNF TIMP2 RB1CC1 CXCR2 GJA1 KSR1 LGR5 CCDC88A CCNT1 TSPAN14 BID CASP2 PTPRK ATP5F1B MAP3K7 ARHGAP32 CTBP2 SRSF10 FAM177A1 SOX2 HDAC1 NANOG PNP RELN USP14 MCL1 MCM3 DDX53 RBP2 COL4A2 CDK2AP1 PHF8 FAIM BRD3 MAGEA6 MRE11 PRKAB1 ARHGDIA TERF1 SATB1 TNFSF12 CXCL8 FOXL2 ATG16L1 POLR3G SGK3 NIBAN1 API5 BTG2 SWAP70 LIN7C LATS2 MAFB SH3PXD2A PKD2 VLDLR CBFB MITF ATG7 ARMC2 RAB34 RELA STK4 UTRN MTDH TM4SF1 ST8SIA4 TGIF1 RAB27A SMARCA2 FANCA COL10A1 PRDX3 PKN2 SOCS7 TOP1 NEDD4L ANXA1 SYNCRIP SPHK1 KDM5C CARHSP1 FASTK ATXN1 CASP8 DNAJC27 MARK2 CLDN10 PDE4D CALM3 DLG5 CDK8 TRAK1 XBP1 CAV1 ZNF652 PPARA CAB39 TKT ADAM12 CPT1A MT2A CDC6 POLD1 UNG ARID1A BIRC5 KDM4B SIRT2 BNIP3 MXD1 CLU CCR7 ZNF254 GPD1L TOM1 PRKCA FGF8 CD4 ARNT PPARGC1A HOXD3 PIK3R3 MMP24 WWC1 CUL2 CTDSPL ABRACL IL6 CTNNBIP1 SEC23A NEK2 TBX19 GOLPH3 AKT1 DICER1 ATR MAP3K8 PURA CCDC6 GPRC5A RUNX3 TOMM20 CXCL12 KLF17 IL17RB NOD2 INO80 STX1A IGF2BP1 MCC SMARCD1 HOXD8 SLC25A5 SGMS2 NR4A3 ELF2 AGO2 ILF2 PODXL RAB40C MBNL3 HOXB8 BAG3 FLT3 CDC25C CLCN3 TBCA PLK1 TGFBR3 RAB13 FOXP1 CYP7A1 LDOC1 EZR SF3B2 STK3 FOXQ1 BUB1 KCMF1 XRCC2 PLOD3 SIRT4 MSN IKBKG HMGN2 TRPC5 INPP5A KLHL5 IL13 NF1 CRKL PAK2 CSMD1 RPS23 FRZB CASP3 COL4A1 ST14 SLC9A1 PTPN7 GABARAPL1 SRGAP1 ZBTB10 ATG9A TIRAP MYCBP2 SPRY3 IL10RA RAB21 NRIP1 IKZF3 PAX3 FBXW7 CREG1 ZFP36 HLA-G LIF NPNT RAP2A GAP43 GLS2 TCF7L2 HOXD10 CLEC5A ARL4C CDH11 LRRC4 CD44 ABCB11 PKD1 RECK RARB ANAPC16 CD47 RAD23B TCF21 RAF1 HOXB7 CELF2 RAN LASP1 CADM1 ZFPM1 DNM1L OTUD7B TIMP3 ITGB8 TLR7 CLDN1 ZNF561 NT5C3A WASF2 SMARCC1 SIAH2 GALNT10 TNFRSF10B DDAH1 MAN1B1 ERCC3 TNFRSF10A VDR NOTCH2 TLE3 CD38 MOAP1 LCORL EP300 NABP1 CRIM1 MRPL18 ZEB2 RNF2 SPARC SPRY2 TRIB3 DVL2 CTDSP1 CDC25B MYCN TFEB ZNF608 MTNAP1 CTTN MAPK11 REL RAC1 CLINT1 BMPR1A CUL4A HIP1R DUSP6 HERC4 SPTLC1 FANCM BCL7A RGS3 PLXNC1 VCAN SLC7A11 HIF3A CCL3 CLIC4 PA2G4 MTSS1 MBNL1 NAV3 RND3 MGST2 BMP2 PLAG1 NFAT5 MEPE TMEM184B CFTR MAP3K11 RAVER2 YES1 SATB2 NLRP3 PAX7 CCL8 TSPYL2 HSPA1B KREMEN2 SYK TCF4 MYO10 STC2 INSIG1 SDC4 COL5A3 UBE2I ZFPM2 EPHA2 TNFAIP8 DAAM2 ARL2 ALK ADAMTS9 STAG2 SETD2 SLC31A1 EN2 CRISP2 CYP7B1 QRSL1 RHOB ATP6AP2 FGF7 HAL GATA6 APOBEC3A HOXA10 MTUS1 PTPN1 HNRNPA2B1 UBASH3B UBE2F CLOCK PTPRF LPP COL4A4 ZBTB4 CREB5 AXL PPM1B UBTD2 TUBB3 TEAD4 JMY TGFB3 CD69 MAP4K4 SALL4 SPRY4 NFATC1 TMOD3 TMEM54 DEK PCK1 PBX3 BARD1 KDM1A NES PPP2R2D TRAPPC2B UPF2 CARD10 TBX3 PROS1 AQP3 ABCG4 CHUK MAPK8IP1 WWP1 KIF22 GMFB HGS CNTFR RNF123 PDE4B MMP2 IFT38 VHL CD68 GAS1 RFXAP TSHZ3 CARM1 TXNRD2 PDE4A AP2M1 OPRM1 APOC3 MSH3 CEP19 SMARCA5 ANG YBX3 KLK10 ELOVL1 LOX SKI MYBL2 CDK2 LRRC59 RHOT1 ACVR1C POU5F1 CHD1 MEGF9 ANKRD46 GRB10 PRKN TWIST1 NF2 FAM199X ZNF763 BMPR1B ENG FBN2 LRIG1 FBN1 MECP2 MTMR14 GEMIN2 CTNND1 SERPINE1 TP53 PCGF2 DOCK1 CTDNEP1 CDKN1B BOD1 ZNF217 GPD2 MERTK SND1 FLOT2 FGB FABP3 SCARB1 MIS12 TJAP1 SKP2 ITGAV DHFR CYP1B1 STAT5A COL7A1 ITCH FOSL2 SOCS3 RPS7 PRKCH UBQLN1 ATRX SMAD3 MEST NCAN WNT3A TERF2 SLC1A2 GLI3 CPEB2 MAP3K14 PEBP4 ADD3 MBNL2 TRIM68 ID1 ETS1 BTK NRN1 TCEAL7 IRAK1 RPS6KA4 S100A8 ST7L P2RX5 FRAT1 RHOC FBXO8 UBE2C ILF3 GNAI3 NUMBL WNT1 SIX1 KDM3A PCLAF APH1A EFNB2 MEIS1 GRM3 JUN LRRC32 DDIT4 CD99 MT1M H2AX VMP1 ACTL6A PARD3 LAMTOR5 ATF6 LGALS9 AKT2 AIP FAM162A ADM NLRC5 AKAP12 NFKBIA TAL1 CERS2 CD22 DUSP5 RPA1 SERPINH1 RB1 SMAD4 HNF1B MAP2K7 RASSF1 DAXX POGK TCEAL1 KDM1B EFNA1 KIF20B CAMK4 COL3A1 PRAP1 ATP6V1B2 INTS6 GRIN2A TGFBR1 DUSP1 FOS SGK1 IL12RB2 TAX1BP1 CFL2 TFAP2C ABTB1 P4HA1 CCL22 KIF23 PDK4 ARHGEF3 YOD1 CCNJ MYCBP PLAT EPHA4 CXCR6 EPB41L3 CDK3 FH AGO1 EIF4E PRKD1 PTPRO LAMC2 JAZF1 TBR1 PRRT2 CDKN1C ACAT1 NAIF1 PLAUR MAP3K9 DOCK3 WASF3 ULK1 CCNE2 PSMD9 GPR85 PREX2 APC SOX11 NCOA1 FUNDC2 CDC14A RRM2 CD82 FOXP3 MACC1 N4BP1 REST COL21A1 CTDSP2 THAP2 RAB11A ADAM9 POLD3 MT-CO2 TAB3 KLF13 RPS6KB1 PIKFYVE CBX4 REV1 SH2B1 HELLS DFFA NECTIN4 AP3M2 KIF1B EIF2S3 ZC3H12A MYO1D TNRC6A TUSC2 HMGCR NPC1 LPL PUM1 ULK2 TPD52 SOX4 WNT5A CCND3 KCNH1 BAG5 RALA PPP1CC NRAS GATM USP13 STAU1 IGFBP3 INSR CAPNS1 FGF1 PHB1 SMAD2 MMP9 PTPN23 DUSP4 BIRC6 SEPTIN10 NFIX HAND2 WT1 CCDC43 AMACR H3-3A TPM1 THBS1 ZBTB18 POU2F2 NFKB1 MTAP GCM1 ACSL1 TLR4 NFKB2 NOX4 SLC7A5 HRH1 P4HB BASP1 SLC33A1 ARRDC3 TRIM8 RTKN MPRIP PLCE1 WDR37 SUZ12 POLR3D FZD4 LGR4 CCND1 ITGA5 TPPP3 ERCC1 INPP4B PUM2 ATM NPTX1 ABCC1 SET MDM4 CIAPIN1 SDC1 COXFA4 REG4 PALS1 PDCD10 KIF2A HSP90AA1 CEBPD PIM3 NSD3 KDM2A RAB5A RBL2 PITX1 NCOA6 ARHGAP19 TFAP2A BMPR2 GREM1 HMGN5 IL21R CNOT6L PIAS3 CAND1 NR4A2 DIMT1 HAS2 FLOT1 TAB2 HRAS SIRT7 MSC SPI1 ACVR1 AMOT FOXA2 PTPN12 ZNRD2 STRADB TOPORS FBXO11 HSP90B1 SIRT3 CEBPB IL7 ACSL4 SMO FGA ESRRG AHRR HCN2 ICOSLG ARID3A VEGFC RPS6KA1 MAP3K10 SPAG9 RASSF6 NLK KLF12 KDR RHOU RASGRF1 SHANK2 TM6SF1 PIGF IARS1 CAPRIN1 OSBPL2 PDGFC ABCB1 IGF2BP2 IER2 ITGA9 MAP3K4 CD8A FOXC1 ADAMTS6 PKM CREBZF TGFBRAP1 KAT2B CTHRC1 WNT2 HOXB5 SOCS5 SDCBP FMNL3 RHOA LIN28B MT-ND1 COL15A1 TWF1 MYO6 EMP3 SNX1 ANLN KHSRP PSMD10 PITPNC1 ZYX FUT2 CYLD NFATC2IP PTEN ZDHHC9 SHC1 RBPMS GDF5 CEACAM6 S100A9 FZD3 CKS2 TP73 AREG CDX1 SP7 L1CAM RRAS2 EPHA5 TNFSF13 GNAI2 ABCB9 GNAI1 CD274 ATP1A2 ARPC3 KPNA2 TRIM31 TAF5L UHRF1 FERMT2 ARG2 CPEB4 EDNRA CYP19A1 EIF3J YWHAG MMP15 JAK1 USP18 DDX6 TBC1D9 HMGA2 IGF2 KPNA4 RARA DUSP10 SDHD CXCL2 MMP13 MSI2 ICAM1 ATAT1 GAPDH NEK6 TRIP13 MMP10 RAPH1 DOCK5 DNAJA4 CCBE1 PTGS2 SOX9 XRN2 MAD2L1 APOE PPIF ITGA6 WDR4 IRF2 RXRA NR2E1 ZHX1 RPTOR HSF2 GPM6B LPAR1 STAT6 PDGFB EED AGO4 TMEM92 PCBP1 LIMS1 MAF SNAI1 ONECUT2 HES1 MARF1 SOCS6 TNFRSF12A PTPRT PKIA LMNB2 IRAK4 CDKN2B MTHFD1 NFE2L2 VPS4B OLR1 HGF CYB5A TRAF3 TPM3 P2RX7 FGFR1 AGPAT2 MSI1 TMEM9B HNF1A HMOX1 DDX17 NCOA3 SEL1L PCBP2 TCF7 KREMEN1 RACGAP1 OSBPL6 AACS HFE DCBLD2 HCN4 TYMS RDX FAM117B DTNB EEF1A2 NT5E EIF4A2 ATG4A PTK2 FGFRL1 YY1AP1 PDK1 SFRP4 PCDH9 OXR1 ERRFI1 MNT FAM3C TBC1D14 PPP2R2A ARPC5 LARP4 PTK2B ACTR2 C11orf65 IRF4 TM9SF3 NUP214 PIAS1 CDX2 ERN1 ALDH1A1 AURKA HOXA7 PAM HADHB NOTCH1 HNRNPA3 KLHL11 CCL2 LAMP1 CCNB1 MARCKS RASGRP1 CCNG1 OTUB1 SEMA6A GPS1 NOVA1 CMPK1 SLC2A4 TNFSF11 IL1A PAX8 RNF144B ATF1 EPHB1 SIVA1 ARIH2 BCL2L12 CSF1 BCAR1 INPP5D WNK1 DGAT1 BECN1 STAT3 FNDC3B PAPPA KLHL20 BRD7 AKR1B10 PSIP1 ADAM17 PBXIP1 CKAP5 CUL5 SOD2 PIN1 DYRK2 LACTB PTTG1 DSC2 ITGB1 GALC DHX40 SNCG TG TRIB1 CD34 ZNRF3 STMN1 DLX5 DLC1 JAK2 GPR78 DVL1 CD93 KLF6 ZNFX1 RCAN1 HSPA8 MSMO1 TUG1 CDK19 CCL26 TSG101 NODAL HLTF HOMEZ TP63 DMD PDS5B CDK13 IRS2 CD9 KCNH2 E2F6 CHD9 BLTP2 PIK3CB MMP16 IL13RA1 IFNGR1 DOCK6 FOXO4 RASSF2 PPIC RAB14 TRIM71 LOXL4 MMP7 RHO NTRK2 STIM1 BTC ZFX CHMP2B RASAL2 ACVR2B MAP2K1 ERCC4 FOXM1 CEBPA SART3 HDAC5 SETDB1 AP3B1 HSPB6 CASP7 ARID2 PHLPP2 MAP4K3 IL6R ANGPTL4 RAB12 PPP1R14C CBR4 EGF SNAI2 ACVR1B CHEK1 NRP2 ELAVL1 IL10 PPP2CB KMT5A MAOA NKD2 PDIA3 CASP14 UBE2A JARID2 NFIB STK11 SMURF1 GOLT1B GATA4 CDH5 SEMA4C SERINC5 RCOR1 MAT2A CASK ERBIN RAB23 FGFR3 WNT16 RICTOR GAB2 NTM EGFL7 PBRM1 HMGA1 PRDM4 ELMO2 ARID3B GAB1 BNIP3L ACKR3 MCM10 SLC27A1 GLS TSC1 GOLM1 STAT1 CAT SLC6A8 FYN VPS51 BAG1 CYP11B2 KLF5 LAMC1 PDGFA CDKN2D SLAIN1 SGMS1 SEMA7A RAX PAK4 PDLIM7 PLAC8 COPS6 NR2F2 FZD7 PTPN13 TNKS2 AMFR PPP2R5E MPL ABL1 MUC13 FAM135A EGR1 UBE2Q1 PDCD4 GSK3B S1PR1 BRAP ARF6 XPA KPNB1 SFPQ PTBP1 MMP3 TTN NCSTN
Column: Table3.xlsx-3B-Unnamed_2

Paper: PMC11502356
